Gene lists read by software from the paper's tables and supplementary files (Rummagene). Names were converted to human gene symbols, whatever the organism studied; row order is not kept.

Genes (1445): ABCA6 ABI3 ABLIM1 ABTB1 ACADL ACKR3 ACOT7 ACOT9 ACSL4 ACSL5 ACSS2 ACTG1 ACTN1 ACTN2 ACTN4 ACTR3 ACVR1B ACVR2A ADAM12 ADAM19 ADAM23 ADAM8 ADAMTS10 ADAMTS14 ADAMTS5 ADAR ADD1 ADD3 ADGRE5 ADGRG5 ADGRL1 ADI1 ADIRF ADTRP AEBP1 AFAP1L1 AFMID AHI1 AHNAK AHR AIM2 AKAP17A AKAP5 AKAP6 AKIRIN2 ALDH2 ALOX5AP ALPK1 AMIGO1 AMOT AMPD3 AMT ANKRD10 ANKRD30A ANP32E ANTXR2 ANXA1 ANXA2 ANXA3 ANXA4 ANXA5 AOAH APBA1 APOBEC3C APOBEC3F APOBEC3G APOBEC3H APOC1 APOD APOE APOL2 APOL6 ARAP2 AREG ARF1 ARHGAP11A ARHGAP18 ARHGAP26 ARHGAP29 ARHGAP45 ARHGEF1 ARHGEF10L ARHGEF16 ARHGEF18 ARHGEF7 ARID3C ARID5B ARL2 ARL4C ARL5A ARL6IP5 ARPC5L ARRDC2 ART4 ARVCF ASPM ATAD2 ATF4 ATP10A ATP2B4 ATP5F1D ATP5MC2 ATP5ME ATP6V0C ATP6V0D1 ATP6V0E2 ATP6V1C1 ATP6V1D ATRNL1 ATRX ATXN1 AURKB B4GALNT4 B4GALT1 BACH2 BARD1 BATF BAZ1A BAZ1B BBC3 BCL2 BCL3 BCL7A BCL9L BCLAF1 BCR BEND5 BEX1 BEX2 BEX3 BEX4 BHLHE40 BHLHE41 BIK BIN2 BIRC3 BIRC5 BLM BMP3 BRCA2 BRD1 BRINP3 BTBD2 BTBD3 BTF3 BTG1 BUB1 BUB1B C1QB C1QTNF4 C1QTNF9 CA11 CA6 CABIN1 CACNA1D CALCRL CALD1 CALHM2 CAMK1 CAMK2B CAMK4 CAND2 CAPG CAPN2 CAPZA1 CARD19 CASS4 CAST CCDC12 CCDC141 CCDC85C CCKBR CCL1 CCL18 CCL20 CCL3 CCND2 CCNI CCPG1 CCR1 CCR2 CCR4 CCR5 CCR6 CCR7 CCR8 CD101 CD163 CD1D CD2 CD200R1 CD24 CD248 CD274 CD276 CD40LG CD44 CD53 CD58 CD63 CD7 CD70 CD74 CD80 CD82 CD83 CD84 CD86 CD8A CDC25B CDC42EP3 CDC42EP4 CDCA5 CDCA7 CDCA7L CDH4 CDH6 CDIP1 CDK1 CDK18 CDK2AP2 CDKN2D CDO1 CEBPB CEBPD CENPE CENPF CENPM CEP55 CFAP70 CFP CGA CGAS CHD2 CHD3 CHD9 CHIT1 CHL1 CHMP7 CHRNE CIB1 CIRBP CISH CITED2 CKS2 CLDN2 CLDN5 CLDND1 CLEC14A CLEC1B CLEC2D CLEC4E CLEC5A CLIC1 CLIC4 CLIC5 CLINT1 CLMN CLSTN1 CMA1 CMTM6 CMTM7 CNGA4 CNNM1 CNR2 CNTNAP2 COA1 COL5A3 COL6A2 COL8A1 COLEC12 COMMD6 COPB2 COPRS COPS9 COQ2 COTL1 COX4I1 CPA3 CPD CPM CR2 CREM CRIP1 CRMP1 CRTAM CSDE1 CSF1 CSF2 CSNK1A1 CST6 CST7 CTLA4 CTNNA1 CTSA CTSB CTSC CTSL CUTA CXCL13 CXCR3 CXCR5 CXCR6 CYSLTR2 CYSTM1 CYTH1 CYTIP DACT1 DAGLA DAPK2 DAZAP2 DBNDD1 DBP DCBLD2 DCHS1 DCHS2 DCLK1 DDX17 DEDD2 DENND1B DENND2D DENND3 DENND5A DEPDC1 DEPTOR DGAT2 DGKD DHDDS DHRS7 DIP2C DMTN DNAH11 DNAH5 DNAH9 DNAI3 DNAJB1 DNAJB6 DNAJC1 DNM3 DNMT1 DNMT3B DNPH1 DNTT DOC2B DOCK5 DOCK8 DPF3 DPM3 DPP4 DPYSL4 DRC10 DST DTNBP1 DTX3L DUSP2 DUSP4 DUSP6 DYNLL1 DYNLT5 DYRK2 E2F8 EDAR EDN1 EED EEF1A1 EEF1D EEF1G EEF2 EFCC1 EGLN2 EGLN3 EGR2 EIF1 EIF3F EIF3G EIF4G3 EIF5 ELOA ELOVL7 EMB EML4 ENOSF1 ENPP1 ENTPD1 EOMES EPB41 EPSTI1 EREG ERGIC2 ERICH5 ERO1A ESCO2 ESRP2 ETS1 ETV3 ETV6 ETV7 EVA1C EVI2A EVI2B EXOSC6 EXPH5 F13A1 F2R F2RL1 F8A1 FABP4 FABP5 FAM107B FAM110C FAM111A FAM117A FAM174B FAM53A FAS FASLG FAT3 FAU FBLN2 FBXO31 FBXO34 FBXW5 FCER1G FCGRT FCMR FCN1 FCRL6 FDFT1 FES FFAR4 FGD1 FGD3 FHL1 FIGNL2 FKBP8 FLG2 FLOT2 FLRT2 FLT3LG FOXI1 FOXK1 FOXN2 FOXN3 FOXO1 FOXP3 FPR1 FRMD4B FST FSTL1 FTH1 FTL FUCA1 FUOM FURIN FUS FUT5 FUT7 FXYD7 FYB1 FZD10 FZD3 G3BP2 GAB3 GABARAPL1 GABRB1 GADD45G GAL3ST4 GALNT3 GALR3 GAPDH GAREM1 GARIN5A GAS7 GBP2 GCLM GCNT4 GFI1 GGT7 GGTA1 GIMAP4 GIMAP7 GIMAP8 GIPC2 GIPC3 GJA8 GLB1 GLCCI1 GLTP GLUL GNA13 GNAZ GNG11 GNG2 GNLY GOLGA4 GOLIM4 GP1BB GPAA1 GPC1 GPC2 GPER1 GPHN GPNMB GPR161 GPR18 GPR25 GPR34 GPR68 GPR82 GPR83 GPSM3 GPX4 GRAMD1B GRAMD2B GRAP GRIA1 GRIK2 GRIN2A GRK7 GRN GSTM2 GTPBP1 GZMA GZMB GZMK H1-10 H1-3 H2AC20 H2AC7 H3-3B HAPLN1 HAVCR2 HBA1 HERC1 HES1 HEY2 HINT1 HIVEP3 HK3 HMGN3 HMOX2 HNRNPA0 HNRNPA1 HNRNPD HNRNPDL HNRNPLL HNRNPUL1 HOPX HOXA10 HOXA7 HPCAL1 HPGD HPSE HS6ST2 HSD17B13 HSD17B8 HSPA2 HSPA8 HTR4 HTR5A ICA1 ICAM1 ICOS IDH2 IFI16 IFI27L2 IFI30 IFITM10 IFNAR1 IFNAR2 IFNG IFNGR1 IFNGR2 IFNL1 IGF2BP3 IGFBP2 IKZF3 IL10 IL10RA IL10RB IL12RB2 IL15RA IL18 IL18R1 IL18RAP IL1R1 IL1R2 IL21 IL21R IL23R IL26 IL2RA IL2RB IL33R IL36A IL36R IL4 IL6R IL7 ING2 INSR IPCEF1 IQGAP1 IQGAP2 IRF2BP1 IRF2BP2 IRF3 IRF4 IRF6 IRF8 IRS1 IRS2 ISG15 ISY1 ITGA6 ITGA8 ITGAD ITGB1 ITGB4 ITPKB ITPRIPL1 IVNS1ABP JAKMIP1 JAKMIP2 JCAD JMY JPT1 JUNB JUND JUP KAT2B KCNA3 KCNA4 KCNB2 KCNH8 KCNJ15 KCNJ6 KCNK3 KCNK5 KCNK9 KCNMB1 KCNQ1 KCTD8 KDF1 KEL KIF11 KIF20B KIF23 KIF4B KIF5A KIRREL1 KLF13 KLF15 KLF3 KLHL13 KLHL23 KLHL4 KLRB1 KLRG1 KMT2A KNDC1 KNL1 KREMEN1 LAMA4 LAP3 LAPTM5 LCP1 LCP2 LDHA LDLRAP1 LEF1 LEO1 LGALS1 LGALS3 LHFPL6 LIMD2 LIMS1 LINGO2 LMNA LMO1 LOXL1 LPGAT1 LPIN3 LPXN LRCH4 LRFN4 LRP1 LRP5 LRP8 LRRC14B LRRFIP1 LSM4 LTA LTBP3 LTBP4 LUZP2 LY96 LYPD6B LYZ LZTS2 MAF MAGED2 MAGEH1 MAGI1 MAML3 MAP1LC3A MAP2K2 MAP3K3 MAP3K5 MAP4K2 MARCKSL1 MARCO MARK2 MATN2 MATR3 MB21D2 MCM10 MCOLN2 MCUB MDK ME1 MED10 MED21 MEGF10 METRNL METTL9 MFNG MGAT5 MGST1 MGST2 MIB2 MID1 MKI67 MKNK2 MLXIP MMP11 MMP19 MMRN1 MOAP1 MOB1A MOCOS MOCS1 MORF4L1 MPPED2 MRC1 MRPL49 MRPS26 MRPS30 MSC MSR1 MSRB3 MTG2 MTHFD1 MTHFD2 MUC19 MVB12B MX2 MXI1 MXRA7 MYADML2 MYBL2 MYCBP2 MYL12B MYLIP MYO15A MYO1F MYO5A MYOCD MZB1 NABP1 NACA NAGA NAT14 NBEAL2 NBN NCF4 NCOA7 NCOR1 NDEL1 NDFIP2 NEK7 NEURL2 NFATC1 NFATC2 NFE2L2 NFE2L3 NFIX NFKBID NHERF2 NIBAN1 NKG7 NLRC4 NME2 NME3 NME4 NMI NOG NOP53 NOS1AP NOVA2 NOXA1 NPDC1 NPM1 NPTN NR2E3 NR4A2 NRIP1 NRP2 NRXN1 NSA2 NSMCE3 NSMF NTRK1 NTRK2 NTRK3 NUDT16L1 NUSAP1 NXNL2 OAS1 OAS2 OASL OBP2B ODAD1 ODC1 OGT OLAH OLFM4 OLR1 OPHN1 OPTN OR2H2 ORMDL2 OSBPL5 OSBPL6 OSER1 OSM OSTF1 OTUD5 OXGR1 P2RY11 P3H3 P4HA2 PABPC1 PACS2 PACSIN1 PAIP2 PAK3 PAK5 PALM2AKAP2 PALMD PAPPA PARD3B PARD6G PARP14 PARP8 PARP9 PCDH10 PCDHA5 PCDHB7 PCED1B PCLAF PCLO PDCD1 PDCD4 PDE10A PDE6H PDE7B PDGFA PDK1 PDLIM1 PDZD11 PDZRN3 PEAR1 PEBP1 PECAM1 PELI1 PELI2 PER1 PERM1 PERP PET100 PF4V1 PFDN5 PFKFB2 PFKP PFN2 PGAM1 PGGHG PGM5 PHF1 PHLDA1 PHTF2 PI4K2B PICALM PIK3CG PIK3IP1 PIK3R2 PIMREG PITPNC1 PITPNM2 PKIG PKP2 PKP4 PLAC8 PLCH2 PLEK PLEKHA5 PLEKHF1 PLEKHN1 PLK3 PLSCR1 PLSCR3 PLXDC1 PMEPA1 PNPLA2 PNRC1 POC5 POLD3 PPARG PPARGC1A PPBP PPFIBP2 PPIC PPIF PPM1H PPP1R12A PPP1R13B PPP1R14B PPP1R15A PPP2R2B PRAP1 PRDM1 PRDX2 PRDX3 PREX2 PRICKLE2 PRKN PRNP PROM1 PROSER2 PRPF40A PRR5 PRRT1 PRSS38 PRSS57 PRTG PSD3 PSEN1 PSG7 PSIP1 PSMA5 PSMB2 PSMB9 PSMC5 PSTPIP2 PTCH1 PTGDR PTGER4 PTGFRN PTMA PTOV1 PTP4A1 PTPN22 PTPRC PTPRJ PTPRM PTPRS PTTG1 PYGM QTMAN RAB11FIP1 RAB36 RAB43 RACK1 RAD23A RAD9B RAMP1 RAP1GAP2 RAP1GDS1 RASA3 RASGRF2 RASGRP2 RASL10B RASL11B RASL12 RASSF1 RASSF3 RBFOX1 RBFOX2 RBM15B RBM38 RBM39 RBM7 RBPJ RCAN3 RCC1 RCN3 REEP1 REEP3 REEP5 RELL1 RESF1 RETN REV3L RFLNB RGCC RGS10 RGS12 RGS16 RGS18 RGS3 RGS9 RIMS1 RIMS2 RIN3 RIPOR2 RNASE2 RNASE4 RND1 RNF111 RNF138 RNF145 RNF146 RNF149 RNF152 RNF166 RNF187 RNF217 RNF220 RNF26 RNF34 RNF4 RNPS1 ROBO1 ROMO1 ROR2 RORC RP1L1 RPF1 RPIA RPL10 RPL10A RPL11 RPL12 RPL13 RPL13A RPL14 RPL15 RPL17 RPL18 RPL18A RPL19 RPL21 RPL22 RPL23 RPL23A RPL24 RPL26 RPL27 RPL27A RPL28 RPL3 RPL30 RPL31 RPL32 RPL34 RPL35 RPL36 RPL37 RPL38 RPL4 RPL41 RPL5 RPL6 RPL7 RPL7A RPL8 RPL9 RPLP0 RPLP1 RPLP2 RPS10 RPS11 RPS12 RPS13 RPS14 RPS15 RPS15A RPS16 RPS17 RPS18 RPS19 RPS20 RPS21 RPS23 RPS24 RPS25 RPS26 RPS27 RPS28 RPS29 RPS3 RPS4X RPS5 RPS6KA2 RPS6KA5 RPS7 RPS8 RPS9 RPSA RRM2 RSL24D1 RUNX1T1 RUSC2 RXRG RYR2 S100A10 S100A11 S100A4 S1PR1 SACM1L SAMD3 SAMD4A SAMD9L SAMHD1 SAMSN1 SAP18 SARAF SARDH SARM1 SATB2 SBDS SCAND1 SCD SCMH1 SCN1B SCN2A SCN8A SCRN2 SDCBP SEC14L3 SEC24D SEL1L3 SELENOT SELENOW SELL SEMA6D SEMA7A SERF2 SERPINA1 SERPINB1 SERPINB6 SERPINB9 SESN1 SF3B5 SFRP5 SFXN5 SGK1 SH2D2A SH3BGRL3 SH3BP5 SHANK2 SHC2 SHISA5 SHISAL2A SHTN1 SIGIRR SIGLEC11 SIK1 SIK3 SIPA1L2 SIT1 SKAP2 SLA SLAMF1 SLAMF7 SLAMF8 SLC11A1 SLC15A1 SLC16A10 SLC1A4 SLC1A5 SLC22A17 SLC22A23 SLC25A24 SLC25A6 SLC2A13 SLC30A1 SLC30A4 SLC35D2 SLC39A13 SLC43A3 SLC6A13 SLC6A6 SLC75A1 SLC7A10 SLC9A9 SLCO2B1 SLCO4A1 SLFNL1 SLK SMAD1 SMAD6 SMAP1 SMC4 SMC6 SMIM15 SMIM43 SMPDL3A SNAPIN SNN SNTB2 SNX1 SOCS3 SORBS3 SOX21 SOX4 SOX5 SPAG6 SPATA18 SPATS2L SPC25 SPINK2 SPPL2A SPSB1 SPTBN1 SRGAP1 SRI SRSF5 ST3GAL5 ST6GALNAC4 ST6GALNAC5 ST8SIA1 STAC3 STAMBPL1 STARD13 STARD3NL STAT1 STAT4 STBD1 STK32A STK39 STMND1 STRIP2 STUB1 STX11 STX3 SUB1 SUSD4 SYF2 SYN1 SYNE2 SYNGAP1 SYNM SYNRG SYT11 SYTL2 SYTL3 TAF4B TAL2 TANC1 TANC2 TANK TBC1D16 TBCC TBK1 TBL1XR1 TBX15 TBX21 TBXA2R TC2N TCF3 TCF7 TCHH TDRD6 TENT5A TENT5C TESMIN TEX38 TGFB2 TGFBR3 TGIF1 THRAP3 THUMPD1 TIAM2 TIFA TIGIT TIMD4 TIMP2 TINAGL1 TJP1 TJP2 TK1 TLE1 TLE5 TLR1 TM4SF19 TMA7 TMCC2 TMCO1 TMEM117 TMEM119 TMEM120A TMEM127 TMEM132D TMEM140 TMEM150B TMEM156 TMEM203 TMEM263 TMEM33 TMEM63A TMEM86A TMEM87A TMEM88 TMEM98 TMIGD2 TMSB10 TMUB1 TNF TNFAIP3 TNFRSF18 TNFRSF1B TNFRSF4 TNFRSF8 TNFRSF9 TNFSF10 TNFSF13 TNFSF13B TNFSF14 TNFSF4 TNFSF8 TNFSF9 TNN TNNT3 TOB1 TOMM20 TOMM22 TOMM6 TOMM7 TOP2A TOX2 TPD52 TPGS1 TPH1 TPM4 TPR TPST2 TPT1 TPX2 TRA2B TRAF1 TRAM1 TREM1 TREML1 TRIB1 TRIB3 TRIM22 TRIM28 TRIM5 TRPC6 TRPM2 TRPS1 TRPV1 TSC22D3 TSN TSPAN5 TSPYL2 TSPYL4 TTC13 TTC24 TTC39B TTC39C TTPA TUBA1A TUT7 TXNIP TXNRD1 TYMS UBA5 UBA52 UBC UBE2A UBE2C UBE2D2 UBE2E2 UBE2S UBL3 UBXN4 UCP2 UHRF1 ULBP3 UPP1 USP13 USP2 USP36 VASH1 VDAC3 VDR VGLL4 VIM VMP1 VOPP1 VPS37D VSIG8 WBP1 WDR74 WFDC2 WNT3 WNT5A WSB2 WSCD1 XAF1 XBP1 XRCC5 YPEL3 YPEL5 YWHAB ZBED2 ZBP1 ZBTB10 ZBTB16 ZBTB38 ZC2HC1A ZDHHC23 ZFHX4 ZFP36 ZFP36L2 ZFP57 ZMPSTE24 ZMYND11 ZNF101 ZNF358 ZNF366 ZNF394 ZNF395 ZNF414 ZNF629 ZNF683 ZNF705D ZNF787 ZNF853 ZNRF1 ZP3 ZSCAN18
Column: JEM_20222090_TableS2.xlsx-JEM_20222090_TableS2-gene_id
Caption: cells, which had the lowest number of DEGs (Fig. 1, C and D; and **Tables S2**)  lists the DEGs in purified NHP CD4 T cells  Click here for additional data file

Genes (602): ABCB1 ABCF1 ABHD12B ABHD15 ABHD3 ABI3 ACOT2 ACOT7 ACSL5 ACTG1 ACTN4 ACTR3 ADAM19 ADAM8 ADAMTS14 ADAP1 ADAR ADGRE5 ADGRG5 AGFG1 AGFG2 AHI1 AIM2 AKAP5 AKAP9 ALDH3A2 ALOX5AP AMZ1 ANKRD11 ANKRD6 ANXA5 AOAH APAF1 APOBEC3C APOBEC3F APOBEC3G APOBEC3H APOL2 APOL6 AQP3 ARAP2 ARF6 ARHGAP18 ARHGAP26 ARID4A ARID5B ARL6IP5 ARPC5 ARPC5L ASB2 ASCC1 ASCC3 ASL ATP1A1 ATP2B4 ATP6V0D1 ATP6V1H B3GNT7 B4GALT1 BAK1 BATF BATF3 BAZ1A BAZ1B BCL3 BDP1 BHLHE23 BHLHE40 BICDL1 BICDL2 BIK BIRC3 BIRC5 BLM BOD1L1 BPTF CALHM2 CAPZA1 CAST CBLB CCDC88C CCL1 CCL20 CCL3 CCL5 CCR2 CCR5 CCR6 CCRL2 CD101 CD151 CD160 CD2 CD244 CD27 CD44 CD48 CD58 CD59 CD74 CD82 CD84 CD86 CDC42EP3 CDK2AP2 CEBPD CELF2 CENPM CERK CETP CGA CGAS CHD9 CHRNB1 CHST12 CHSY1 CIB1 CISD3 CLDND1 CLEC12A CLEC2D CLIC1 CMTM6 COA3 COPB2 COPG1 CPD CREM CRIP1 CRTAM CSF1 CST7 CTLA4 CTNNA1 CTSA CTSB CTSC CTSL CXCR3 CXCR6 CYB5B DAPK2 DARS2 DDX17 DDX60 DENND3 DERL1 DHRS7 DHX15 DMAC1 DNAI3 DNAJB1 DNAJB14 DNAJC1 DNMT1 DOCK8 DUSP18 DYNLL1 EDEM2 EED EFHD2 EGLN3 EGR1 EGR2 EIF4E3 EIF5B ELOVL5 EMB EMC9 EML4 ENTPD1 EOMES EPSTI1 ERGIC2 ERO1A ETV7 EVI2A EVI2B F2R FABP5 FAM184B FAM3C FANCI FAS FASLG FCER1G FCRL3 FCRL6 FDFT1 FES FGR FHOD1 FKBP5 FNBP1 FOSB FOXP3 FRMD4B FURIN GAB3 GALE GAPDH GBP2 GCLM GEM GEMIN7 GFI1 GGNBP2 GIMAP1 GIMAP2 GIMAP4 GIMAP6 GIMAP7 GIMAP8 GLA GLB1 GLCCI1 GLUL GNLY GOLGA4 GOLIM4 GPR18 GPR34 GPR35 GPR65 GRIPAP1 GRN GSN GZMA GZMB GZMK H1-5 HACD3 HAT1 HAVCR2 HCST HIF1AN HIVEP1 HM13 HNRNPLL HOOK3 HOPX HSP90AB1 HSPA8 ICOS ID3 IDH2 IFI16 IFI30 IFIH1 IFIT2 IFIT3 IFNAR1 IFNG IFNGR1 IGFBP2 IGFLR1 IKZF2 IL10RB IL12RB2 IL15RA IL18R1 IL18RAP IL21R IL23R IL2RA IL2RB INKA1 IQGAP2 IRF2 IRF6 IRF8 IRF9 ITGA1 ITGAD ITGAE ITGAL ITGB1 ITGB2 ITM2C ITPR2 ITPRIPL1 IVNS1ABP JMJD6 JPT1 KCNA3 KCNK5 KEAP1 KIR2DL4 KLRB1 KLRC1 KLRD1 KLRF1 KLRG1 KLRK1 KMT2A LAG3 LAIR1 LAT2 LCP1 LCP2 LDHA LGALS3 LIMS1 LPIN1 LPIN2 LPXN LRRC1 LRRFIP1 LTA LY6E LYSMD2 MAP4 MAP4K1 MAPK1 MAPRE2 MAT2B MCOLN2 METRNL MFGE8 MGAT5 MKI67 MLEC MMP25 MTHFD1 MTHFD2 MTOR MTSS1 MX2 MYL12B MYO1F MYRF MZB1 NAGA NBEAL2 NBN NCAM1 NCBP3 NCF4 NCOA7 NCOR1 NCR3 NDFIP2 NEK7 NFE2L3 NFKB2 NIBAN1 NKG7 NKTR NLRC5 NOTCH1 NPDC1 NTRK1 NUP37 OAS2 OASL OGT OLFM4 OPTN ORMDL2 OTULIN P2RY11 P4HA2 PARP14 PARP8 PCLAF PDIA6 PDZD11 PERP PEX13 PFKP PGAM1 PHF19 PHTF1 PIK3AP1 PIP4K2C PKM PLAAT4 PLCG2 PLEK PLEKHF1 PLEKHO2 PLSCR1 PMEPA1 PML PNPO PPM1M PPP1R12A PPP1R18 PPP2R2B PREX1 PRF1 PRKAR1A PRKCH PRSS57 PSMA3 PSMA5 PSMB10 PSMB2 PSMB8 PSMB9 PSME2 PTGDR PTK2B PTMS PTPN1 PTPN22 PTPN7 PTPRC PVRIG PYCARD RAB11FIP1 RAB8A RAP1GDS1 RBM28 RBM5 RBPJ RFFL RGS16 RGS2 RGS3 RGS9 RHOC RHOG RIPK3 RNF115 RNF146 RNF149 RNF213 RNF4 RNPEPL1 RORC RPS6KA3 RPS6KA5 RRBP1 RRM2 RTF1 RTL8C S100A11 S100A4 S100PBP SAMD3 SAMD9L SAMHD1 SAMSN1 SASH3 SCML4 SDCBP SEC24D SELENOT SEMA4A SEMA4D SEMA7A SEPHS2 SERINC1 SERPINB1 SERPINB6 SERPINB9 SH2D1A SH2D2A SH3BGRL3 SH3BP5 SHISAL2A SIGLEC5 SIK3 SIPA1L2 SKAP2 SLA SLA2 SLAMF1 SLAMF6 SLAMF7 SLAMF8 SLC1A5 SLC27A2 SLC39A1 SLC41A3 SLC43A3 SLC4A7 SLCO4A1 SLF1 SLF2 SLTM SMAP1 SMC4 SMIM15 SMPDL3A SNAPIN SNTB2 SNX1 SORT1 SP100 SPC25 SPCS2 SPINK2 SPN SPRY2 SPSB1 SRGN SRI ST6GALNAC4 ST8SIA4 STARD3NL STAT1 STAT3 STAT4 STK39 STOM STT3A STX11 SURF4 SYNE2 SYNGR2 SYNRG SYTL2 SYTL3 TANK TAOK3 TAP1 TC2N TCIRG1 TDRD7 TESC THRAP3 TIGIT TIMD4 TIMP1 TK1 TM6SF1 TM9SF3 TMBIM4 TMCO1 TMEM120A TMEM140 TMEM156 TNF TNFRSF18 TNFRSF1A TNFRSF1B TNFRSF4 TNFRSF8 TNFRSF9 TNFSF10 TNFSF14 TNFSF4 TNIP1 TOP2A TOR1A TOX2 TP53I13 TPI1 TPM4 TPR TPX2 TRAF1 TRAF2 TRAFD1 TRAPPC10 TRIM21 TRIM22 TRIM38 TRIM5 TRIP11 TSPAN5 TSPOAP1 TTC39C TTF1 TXNDC15 TYMS UBE2C UBE2L6 UBXN4 UCK2 UCP2 UPP1 UTRN VAV1 VDR VOPP1 VPS13C WDR6 WDR86 WSB2 XBP1 XCL1 YARS1 YIPF4 YPEL1 ZBED2 ZBP1 ZBTB32 ZBTB38 ZC3H13 ZFR ZNF101 ZNF165 ZNF292 ZNF683 ZNF93 ZNFX1 ZNRF1 ZSWIM8 ZYX
Column: JEM_20222090_TableS5.xlsx-JEM_20222090_TableS5-gene_id
Caption: genes positively and 14 genes negatively correlated with bacterial burden (Fig. 2 B and **Table S5**)  lists correlations between CFU and genes in CD8 T cells  Click here for additional data file

Paper: PMC10130742 (part 2 of 2)
